Gene lists read by software from the paper's tables and supplementary files (Rummagene). Names were converted to human gene symbols, whatever the organism studied; row order is not kept.

Genes (181): ADAMTS2, ADAMTS3, ADIPOQ, AHSG, BMP1, C1QA, C1QB, C1QC, C1QL1, C1QL2, C1QL3, C1QL4, C1QTNF1, C1QTNF2, C1QTNF3, C1QTNF4, C1QTNF5, C1QTNF6, C1QTNF7, C1QTNF8, C1QTNF9, C1QTNF9B, C1R, C1RL, C1S, C2, C3, C4A, C4B, C5, C5AR2, C6, C7, C8A, C8B, C8G, C9, CCBE1, CD5L, CERT1, CFB, CFD, CFH, CFI, COL10A1, COL11A1, COL11A2, COL12A1, COL13A1, COL14A1, COL15A1, COL16A1, COL17A1, COL18A1, COL19A1, COL1A1, COL1A2, COL20A1, COL21A1, COL22A1, COL23A1, COL24A1, COL25A1, COL26A1, COL27A1, COL28A1, COL2A1, COL3A1, COL4A1, COL4A2, COL4A3, COL4A4, COL4A5, COL4A6, COL5A1, COL5A2, COL5A3, COL6A1, COL6A2, COL6A3, COL6A5, COL6A6, COL7A1, COL8A1, COL8A2, COL9A1, COL9A2, COL9A3, COLGALT1, COLGALT2, COLQ, CR1, CR1L, CR2, CTHRC1, CXCL8, EBI3, EGF, FAM3C, FCN1, FCN2, FCN3, FGA, FGB, FGF1, FGF2, FGG, FN1, FOXK2, IFNG, IFNL1, IFNL3, IL10, IL11, IL12A, IL12B, IL13, IL15, IL16, IL17A, IL17D, IL17F, IL18, IL18BP, IL19, IL1A, IL1B, IL2, IL20, IL21, IL22, IL23A, IL24, IL25, IL26, IL27, IL3, IL31, IL32, IL33, IL34, IL36A, IL36B, IL36G, IL37, IL38, IL4, IL40, IL4I1, IL5, IL6, IL7, IL9, ILF2, ILF3, MASP1, MFGE8, MMP1, MMP13, MMP2, MMP8, MMP9, P4HA1, P4HA2, P4HA3, PCOLCE, PCOLCE2, PDGFA, PDGFB, PDGFC, PDGFD, PLOD1, PLOD2, PLOD3, PLPP3, PSD4, SAAL1, TGFB1, TGFB2, TGFBI, VEGFA
Column: JEX2-5-e70200-s002.xlsx-Cat5-GENE_Human

Genes (1817): AADAT, AARS2, AASS, ABAT, ABCA9, ABCB10, ABCB6, ABCB7, ABCB8, ABCD1, ABCD2, ABCD3, ABHD10, ABHD11, ACAA1, ACAA2, ACACA, ACACB, ACAD10, ACAD11, ACAD8, ACAD9, ACADL, ACADM, ACADS, ACADSB, ACADVL, ACAT1, ACCS, ACE, ACE2, ACLY, ACO1, ACO2, ACOD1, ACOT11, ACOT13, ACOT2, ACOT7, ACOT9, ACP6, ACSF2, ACSF3, ACSL1, ACSL6, ACSM1, ACSM2A, ACSM2B, ACSM3, ACSM4, ACSM5, ACSS1, ACSS3, ACTA1, ACTA2, ACTB, ACTC1, ACTG1, ACTG2, ACTN1, ACTN4, ACTR3, ADAM10, ADAMTS2, ADAMTS3, ADCK1, ADCK2, ADCK5, ADCY10, ADHFE1, ADIPOQ, ADK, AFG1L, AFG3L2, AGK, AGL, AGMAT, AGO1, AGO2, AGO3, AGO4, AGPAT4, AGPAT5, AGXT, AGXT2, AHCYL1, AHSG, AIFM1, AIFM2, AIFM3, AK2, AK3, AK4, AKAP1, AKAP10, AKR1B10, AKR7A2, ALAS1, ALAS2, ALB, ALDH18A1, ALDH1A1, ALDH1B1, ALDH1L1, ALDH1L2, ALDH2, ALDH3A2, ALDH4A1, ALDH5A1, ALDH6A1, ALDH7A1, ALDH9A1, ALDOA, ALKBH1, ALKBH7, AMACR, AMT, ANGEL2, ANTKMT, ANXA1, ANXA11, ANXA13, ANXA2, ANXA3, ANXA4, ANXA5, ANXA6, ANXA7, ANXA8, ANXA9, APEX1, APOA1, APOA2, APOA4, APOA5, APOB, APOBEC1, APOBEC3F, APOBEC3H, APOBEC4, APOC1, APOC2, APOC3, APOC4, APOD, APOE, APOF, APOH, APOL1, APOL2, APOL3, APOL4, APOL5, APOL6, APOLD1, APOM, APOO, APOOL, APP, ARF5, ARF6, ARG2, ARL2, ARMC10, ARMCX1, ARMCX2, ARMCX3, ARMCX6, ARRDC1, ASF1B, ASPNAT, ATAD1, ATAD3A, ATAD3B, ATG101, ATG13, ATG16L1, ATG2A, ATG2B, ATG5, ATG9A, ATG9B, ATP23, ATP5F1A, ATP5F1B, ATP5F1C, ATP5F1D, ATP5F1E, ATP5IF1, ATP5MC1, ATP5MC2, ATP5MC3, ATP5ME, ATP5MF, ATP5MF-PTCD1, ATP5MG, ATP5MJ, ATP5MK, ATP5PB, ATP5PD, ATP5PF, ATP5PO, ATPAF1, ATPAF2, ATPSCKMT, AUH, AURKAIP1, B4GAT1, BAD, BAK1, BAX, BBC3, BCAT2, BCKDHA, BCKDHB, BCKDK, BCL2, BCL2A1, BCL2L1, BCL2L10, BCL2L11, BCL2L13, BCL2L2, BCO2, BCS1L, BDH1, BID, BIK, BLOC1S1, BMP1, BNIP3, BNIP3L, BOK, BOLA1, BOLA3, BPHL, BSG, BTN1A1, BZW1, C15orf61, C1QA, C1QB, C1QBP, C1QC, C1QL1, C1QL2, C1QL3, C1QL4, C1QTNF1, C1QTNF2, C1QTNF3, C1QTNF4, C1QTNF5, C1QTNF6, C1QTNF7, C1QTNF8, C1QTNF9, C1QTNF9B, C1R, C1RL, C1S, C2, C2orf69, C3, C4A, C4B, C5, C5AR2, C5orf63, C6, C6orf136, C7, C8A, C8B, C8G, C8orf82, C9, CA5A, CA5B, CALR, CANX, CARS2, CASP3, CASP8, CASP9, CAT, CAV1, CAV2, CAV3, CBR3, CBR4, CCBE1, CCDC127, CCDC51, CCDC90B, CD101, CD14, CD151, CD36, CD44, CD47, CD55, CD59, CD5L, CD63, CD74, CD81, CD82, CD9, CD93, CDH17, CDK5RAP1, CENPA, CEP89, CERT1, CFB, CFD, CFH, CFI, CHCHD1, CHCHD10, CHCHD2, CHCHD3, CHCHD4, CHCHD5, CHCHD6, CHCHD7, CHDH, CHMP1A, CHMP1B, CHMP2A, CHMP2B, CHMP3, CHMP4A, CHMP4B, CHMP4C, CHMP5, CHMP6, CHPT1, CISD1, CISD3, CKMT1A, CKMT1B, CKMT2, CLPB, CLPP, CLPX, CLSTN1, CLTC, CLU, CLYBL, CMC1, CMC2, CMC4, CMPK2, CNDP2, COA1, COA3, COA4, COA5, COA6, COA7, COA8, COASY, COL10A1, COL11A1, COL11A2, COL12A1, COL13A1, COL14A1, COL15A1, COL16A1, COL17A1, COL18A1, COL19A1, COL1A1, COL1A2, COL20A1, COL21A1, COL22A1, COL23A1, COL24A1, COL25A1, COL26A1, COL27A1, COL28A1, COL2A1, COL3A1, COL4A1, COL4A2, COL4A3, COL4A4, COL4A5, COL4A6, COL5A1, COL5A2, COL5A3, COL6A1, COL6A2, COL6A3, COL6A5, COL6A6, COL7A1, COL8A1, COL8A2, COL9A1, COL9A2, COL9A3, COLGALT1, COLGALT2, COLQ, COMT, COMTD1, COQ10A, COQ10B, COQ2, COQ3, COQ4, COQ5, COQ6, COQ7, COQ8A, COQ8B, COQ9, CORO1C, COX10, COX11, COX14, COX15, COX16, COX17, COX18, COX19, COX20, COX4I1, COX4I2, COX5A, COX5B, COX6A1, COX6A2, COX6B1, COX6B2, COX6C, COX7A1, COX7A2, COX7A2L, COX7B, COX7B2, COX7C, COX8A, COX8C, COXFA4, COXFA4L3, CPOX, CPS1, CPT1A, CPT1B, CPT1C, CPT2, CR1, CR1L, CR2, CRAT, CRLS1, CROT, CRY1, CRYZ, CS, CSKMT, CSN1S1, CSN2, CSN3, CTHRC1, CTSD, CXCL8, CYB5B, CYB5R3, CYC1, CYCS, CYP11A1, CYP11B1, CYP11B2, CYP24A1, CYP27A1, CYP27B1, D2HGDH, DAP3, DARS2, DBI, DBT, DCAKD, DCXR, DDX28, DECR1, DELE1, DGLUCY, DGUOK, DHODH, DHRS1, DHRS2, DHRS4, DHRS7B, DHTKD1, DHX30, DIABLO, DLAT, DLD, DLST, DMAC1, DMAC2, DMAC2L, DMGDH, DMPK, DNA2, DNAJA3, DNAJC11, DNAJC15, DNAJC19, DNAJC28, DNAJC30, DNAJC4, DNLZ, DNM1L, DTYMK, DUS2, DUT, EARS2, EBI3, ECH1, ECHDC1, ECHDC2, ECHDC3, ECHS1, ECI1, ECI2, ECSIT, EEF1A1, EEF1A2, EEF1G, EEF2, EFHD1, EGF, EHHADH, ELAC2, ENDOG, ENO1, EPCAM, EPHX2, ERAL1, ERP44, ETFA, ETFB, ETFBKMT, ETFDH, ETFRF1, ETHE1, EXD2, EXOG, EXT1, EXT2, FABP1, FAHD1, FAHD2A, FAM162A, FAM185A, FAM3C, FARS2, FASN, FASTK, FASTKD1, FASTKD2, FASTKD3, FASTKD4, FASTKD5, FAT4, FAU, FBXL4, FCN1, FCN2, FCN3, FDPS, FDX1, FDX2, FDXR, FECH, FGA, FGB, FGF1, FGF2, FGG, FH, FHIT, FIS1, FKBP10, FKBP8, FLAD1, FLNB, FLOT1, FLOT2, FMC1, FN1, FOLR1, FOXK2, FOXRED1, FPGS, FTH1, FTMT, FUNDC1, FUNDC2, FXN, GADD45GIP1, GAPDH, GARS1, GATB, GATC, GATD3, GATM, GCAT, GCDH, GCLC, GCSH, GDAP1, GFER, GFM1, GFM2, GHITM, GLDC, GLOD4, GLRX2, GLRX5, GLS, GLS2, GLUD1, GLUD2, GLYAT, GLYCTK, GNA11, GNA12, GNA13, GNA14, GNA15, GNAI1, GNAI2, GNAI3, GNAL, GNAO1, GNAQ, GNAS, GNAT1, GNAT2, GNAT3, GNAZ, GOLGA2, GOLPH3, GOT2, GPAM, GPAT2, GPC1, GPC2, GPC3, GPC4, GPC5, GPD1, GPD2, GPI, GPT2, GPX1, GPX4, GRHPR, GRPEL1, GRPEL2, GRSF1, GSN, GSR, GSTK1, GSTZ1, GTPBP10, GTPBP3, GTPBP6, GUF1, GUK1, H1-0, H1-1, H1-10, H1-2, H1-3, H1-4, H1-5, H1-6, H1-7, H1-8, H2AB1, H2AB2, H2AC1, H2AC11, H2AC12, H2AC14, H2AC18, H2AC20, H2AC21, H2AC25, H2AC4, H2AC6, H2AC7, H2AJ, H2AL3, H2AP, H2AX, H2AZ1, H2AZ2, H2BC1, H2BC11, H2BC12, H2BC12L, H2BC13, H2BC14, H2BC15, H2BC17, H2BC18, H2BC21, H2BC26, H2BC3, H2BC4, H2BC5, H2BC9, H2BK1, H2BW1, H2BW2, H3-3A, H3-4, H3-5, H3-7, H3C1, H3C15, H3Y1, H3Y2, H4C1, H4C7, HADH, HADHA, HADHB, HAGH, HAO2, HARS2, HCCS, HDHD3, HDHD5, HEBP1, HEMK1, HFE, HGD, HIBADH, HIBCH, HIGD1A, HIGD2A, HINT1, HINT2, HINT3, HLA-A, HLA-B, HLA-C, HLA-DMA, HLA-DMB, HLA-DOA, HLA-DOB, HLA-DPA1, HLA-DPB1, HLA-DQA1, HLA-DQA2, HLA-DQB1, HLA-DQB2, HLA-DRA, HLA-DRB1, HLA-DRB3, HLA-DRB4, HLA-DRB5, HLA-E, HLA-F, HLA-G, HMGCL, HMGCS1, HMGCS2, HOGA1, HPD, HPDL, HSCB, HSD17B10, HSD17B4, HSD17B8, HSDL1, HSDL2, HSP90AA1, HSP90AB1, HSPA13, HSPA5, HSPA8, HSPA9, HSPD1, HSPE1, HTATIP2, HTD2, HTRA2, IARS2, IBA57, IDE, IDH1, IDH2, IDH3A, IDH3B, IDH3G, IDI1, IFI27, IFNG, IFNL1, IFNL3, IGBP1, IGBP1C, IGDCC3, IGDCC4, IGLL1, IGLL5, IGSF10, IGSF11, IGSF21, IGSF3, IGSF5, IGSF6, IGSF8, IGSF9, IGSF9B, IL10, IL11, IL12A, IL12B, IL13, IL15, IL16, IL17A, IL17D, IL17F, IL18, IL18BP, IL19, IL1A, IL1B, IL2, IL20, IL21, IL22, IL23A, IL24, IL25, IL26, IL27, IL3, IL31, IL32, IL33, IL34, IL36A, IL36B, IL36G, IL37, IL38, IL4, IL40, IL4I1, IL5, IL6, IL7, IL9, ILF2, ILF3, IMMP1L, IMMP2L, IMMT, ISCA1, ISCA2, ISCU, ISLR, ISLR2, ISOC2, ITGA1, ITGA10, ITGA11, ITGA2, ITGA2B, ITGA3, ITGA4, ITGA5, ITGA6, ITGA7, ITGA8, ITGA9, ITGAV, ITGB1, ITGB2, ITGB3, ITGB4, ITGB5, ITGB6, ITGB7, ITGB8, IVD, JCHAIN, KARS1, KGD4, KMO, KRT1, KRT10, KRT14, KRT18, KRT2, KRT5, KRT6A, KRT6B, KRT9, KYAT3, L2HGDH, LACTB, LACTB2, LALBA, LAMP1, LAMP2, LAP3, LARS2, LDHA, LDHAL6B, LDHB, LDHD, LETM1, LETM2, LETMD1, LGALS3BP, LIAS, LIG3, LIPT1, LIPT2, LMNA, LMNB1, LOC102723407, LONP1, LPA, LRPPRC, LTF, LYPLA1, LYPLAL1, LYRM1, LYRM2, LYRM4, LYRM7, LYRM9, MACROD1, MACROH2A1, MACROH2A2, MAIP1, MALSU1, MAOA, MAOB, MAPT, MARCHF5, MARS2, MASP1, MAT1A, MAVS, MCAT, MCCC1, MCCC2, MCCD1, MCEE, MCL1, MCRIP2, MCU, MCUB, MCUR1, MDH2, ME2, ME3, MECR, MET, METAP1D, METTL15, METTL17, METTL4, METTL5, METTL8, MFF, MFGE8, MFN1, MFN2, MGARP, MGME1, MGST1, MGST3, MICOS10, MICOS13, MICU1, MICU2, MICU3, MIEF1, MIEF2, MIGA1, MIGA2, MIMS1, MIMS2, MIPEP, MISO1, MIX23, MLYCD, MMAA, MMAB, MMADHC, MMP1, MMP13, MMP2, MMP8, MMP9, MMUT, MOCS1, MPC1, MPC1L, MPC2, MPST, MPV17, MPV17L, MPV17L2, MRM1, MRM2, MRM3, MRPL1, MRPL10, MRPL11, MRPL12, MRPL13, MRPL14, MRPL15, MRPL16, MRPL17, MRPL18, MRPL19, MRPL2, MRPL20, MRPL21, MRPL22, MRPL23, MRPL24, MRPL27, MRPL28, MRPL3, MRPL30, MRPL32, MRPL33, MRPL34, MRPL35, MRPL36, MRPL37, MRPL38, MRPL39, MRPL4, MRPL40, MRPL41, MRPL42, MRPL43, MRPL44, MRPL45, MRPL46, MRPL47, MRPL48, MRPL49, MRPL50, MRPL51, MRPL52, MRPL53, MRPL54, MRPL55, MRPL57, MRPL58, MRPL9, MRPS10, MRPS11, MRPS12, MRPS14, MRPS15, MRPS16, MRPS17, MRPS18A, MRPS18B, MRPS18C, MRPS2, MRPS21, MRPS22, MRPS23, MRPS24, MRPS25, MRPS26, MRPS27, MRPS28, MRPS30, MRPS31, MRPS33, MRPS34, MRPS35, MRPS5, MRPS6, MRPS7, MRPS9, MRRF, MRS2, MSMB, MSRA, MSRB2, MSRB3, MT-ATP6, MT-ATP8, MT-CO1, MT-CO2, MT-CO3, MT-CYB, MT-ND1, MT-ND2, MT-ND3, MT-ND4, MT-ND4L, MT-ND5, MT-ND6, MTARC1, MTARC2, MTCH1, MTCH2, MTERF1, MTERF2, MTERF3, MTERF4, MTFMT, MTFP1, MTFR1, MTFR1L, MTFR2, MTG1, MTG2, MTHFD1, MTHFD1L, MTHFD2, MTHFD2L, MTHFS, MTIF2, MTIF3, MTO1, MTPAP, MTRES1, MTRF1, MTRF1L, MTRFR, MTX1, MTX2, MTX3, MUL1, MUTYH, MVB12A, MVB12B, MYG1, MYH9, MYO19, NADK2, NAGS, NARS2, NAXD, NAXE, NBR1, NDUFA1, NDUFA10, NDUFA11, NDUFA12, NDUFA13, NDUFA2, NDUFA3, NDUFA5, NDUFA6, NDUFA7, NDUFA8, NDUFA9, NDUFAB1, NDUFAF1, NDUFAF2, NDUFAF3, NDUFAF4, NDUFAF5, NDUFAF6, NDUFAF7, NDUFAF8, NDUFB1, NDUFB10, NDUFB11, NDUFB2, NDUFB3, NDUFB4, NDUFB5, NDUFB6, NDUFB7, NDUFB8, NDUFB9, NDUFC1, NDUFC2, NDUFS1, NDUFS2, NDUFS3, NDUFS4, NDUFS5, NDUFS6, NDUFS7, NDUFS8, NDUFV1, NDUFV2, NDUFV3, NEU4, NFS1, NFU1, NGRN, NIF3L1, NIPSNAP1, NIPSNAP2, NIPSNAP3A, NIPSNAP3B, NIT1, NIT2, NLN, NLRX1, NME3, NME4, NME6, NMNAT3, NNT, NOA1, NOCT, NPM1, NRDC, NSUN2, NSUN3, NSUN4, NT5DC2, NT5DC3, NT5E, NT5M, NTHL1, NUBPL, NUDT13, NUDT19, NUDT2, NUDT5, NUDT6, NUDT8, NUDT9, OAT, OCIAD1, OCIAD2, OGDH, OGDHL, OGG1, OMA1, OPA1, OPA3, OSBPL1A, OSGEPL1, OTC, OXA1L, OXCT1, OXCT2, OXLD1, OXNAD1, OXR1, OXSM, P4HA1, P4HA2, P4HA3, PABPC5, PAICS, PAM16, PANK2, PARK7, PARL, PARS2, PC, PCBD2, PCCA, PCCB, PCK2, PCOLCE, PCOLCE2, PCSK9, PDCD6IP, PDE12, PDE2A, PDF, PDGFA, PDGFB, PDGFC, PDGFD, PDHA1, PDHA2, PDHB, PDHX, PDK1, PDK2, PDK3, PDK4, PDP1, PDP2, PDPR, PDSS1, PDSS2, PEPD, PET100, PET117, PEX11B, PFKL, PGAM5, PGM1, PGS1, PHB1, PHB2, PHYH, PICK1, PIF1, PIGBOS1, PINK1, PISD, PITRM1, PKM, PLD6, PLEC, PLGRKT, PLOD1, PLOD2, PLOD3, PLPBP, PLPP3, PLSCR3, PMAIP1, PMPCA, PMPCB, PNKD, PNPLA8, PNPO, PNPT1, POLB, POLDIP2, POLG, POLG2, POLQ, POLRMT, POTEE, POU2F2, PPA2, PPIF, PPM1K, PPOX, PPP2R1A, PPTC7, PRDX2, PRDX3, PRDX4, PRDX5, PRDX6, PRELID1, PRELID2, PRELID3A, PRELID3B, PREPL, PRIMPOL, PRKACA, PRKN, PRODH, PRODH2, PRORP, PRSS35, PRXL2A, PSAP, PSD4, PSMC4, PTCD1, PTCD2, PTCD3, PTGES2, PTGR3, PTPMT1, PTRH1, PTRH2, PUS1, PUSL1, PXMP2, PXMP4, PYCR1, PYCR2, PYGL, PYURF, QDPR, QRSL1, QTRT1, RAB10, RAB18, RAB1A, RAB24, RAB33B, RAB35, RAB5A, RAB5C, RAB5IF, RAB7A, RACK1, RARS2, RBFA, RCC1L, RDH13, RDH14, RECQL4, REXO2, RFK, RHOA, RHOT1, RHOT2, RIDA, RMDN1, RMDN3, RMND1, RNASEH1, ROMO1, RPIA, RPL10, RPL10A, RPL10L, RPL11, RPL12, RPL13, RPL13A, RPL14, RPL15, RPL17, RPL18, RPL18A, RPL19, RPL21, RPL22, RPL22L1, RPL23, RPL23A, RPL24, RPL26, RPL26L1, RPL27, RPL27A, RPL28, RPL29, RPL3, RPL30, RPL31, RPL32, RPL34, RPL35, RPL35A, RPL36, RPL36A, RPL36AL, RPL37, RPL37A, RPL38, RPL39, RPL39L, RPL3L, RPL4, RPL41, RPL5, RPL6, RPL7, RPL7A, RPL7L1, RPL8, RPL9, RPLP0, RPLP1, RPLP2, RPS10, RPS11, RPS12, RPS13, RPS14, RPS15, RPS15A, RPS16, RPS17, RPS18, RPS19, RPS19BP1, RPS2, RPS20, RPS21, RPS23, RPS24, RPS25, RPS26, RPS27, RPS27A, RPS27L, RPS28, RPS29, RPS3, RPS3A, RPS4X, RPS4Y1, RPS4Y2, RPS5, RPS6, RPS7, RPS8, RPS9, RPSA2, RPUSD3, RPUSD4, RRM1, RSAD1, RTL10, RTN4IP1, SAAL1, SAMM50, SARDH, SARS2, SCO1, SCO2, SCP2, SDC1, SDC2, SDC3, SDC4, SDCBP, SDCBP2, SDHA, SDHAF1, SDHAF2, SDHAF3, SDHAF4, SDHB, SDHC, SDHD, SDR39U1, SDSL, SELENOO, SEPTIN4, SERAC1, SERHL2, SERPINE1, SERPINH1, SETD9, SF3A1, SF3A2, SF3A3, SF3B1, SF3B2, SF3B3, SF3B4, SF3B5, SFXN1, SFXN2, SFXN3, SFXN4, SFXN5, SHMT2, SIRT3, SIRT4, SIRT5, SLBP, SLC25A1, SLC25A10, SLC25A11, SLC25A12, SLC25A13, SLC25A14, SLC25A15, SLC25A16, SLC25A18, SLC25A19, SLC25A20, SLC25A21, SLC25A22, SLC25A23, SLC25A24, SLC25A25, SLC25A26, SLC25A27, SLC25A28, SLC25A29, SLC25A3, SLC25A30, SLC25A31, SLC25A32, SLC25A33, SLC25A34, SLC25A35, SLC25A36, SLC25A37, SLC25A38, SLC25A39, SLC25A4, SLC25A40, SLC25A41, SLC25A42, SLC25A43, SLC25A44, SLC25A45, SLC25A46, SLC25A47, SLC25A48, SLC25A5, SLC25A51, SLC25A52, SLC25A53, SLC25A6, SLC30A9, SLC8B1, SLIRP, SMDT1, SMIM20, SMIM8, SNAP29, SND1, SNF8, SNRPA1, SNRPB, SNRPD1, SNRPD2, SNRPD3, SNRPE, SNRPF, SNRPG, SOD1, SOD2, SPATA19, SPATA20, SPG7, SPHK2, SPHKAP, SPIRE1, SPR, SPRYD4, SPTAN1, SPTBN1, SPTLC2, SQOR, SSBP1, STAR, STARD7, STOM, STOML2, STX17, STYXL1, SUCLA2, SUCLG1, SUCLG2, SUGCT, SUOX, SUPV3L1, SURF1, SYNJ2BP, TACO1, TAMM41, TARS2, TCAIM, TDRKH, TEFM, TFAM, TFB1M, TFB2M, TFR2, TFRC, TGFB1, TGFB2, TGFBI, THEM4, THEM5, THG1L, THNSL1, TIMCC, TIMM10, TIMM10B, TIMM13, TIMM17A, TIMM17B, TIMM21, TIMM22, TIMM23, TIMM29, TIMM44, TIMM50, TIMM8A, TIMM8B, TIMM9, TIMMDC1, TK2, TKT, TLN1, TMEM11, TMEM126A, TMEM126B, TMEM143, TMEM14C, TMEM177, TMEM186, TMEM205, TMEM65, TMEM70, TMLHE, TOMM20, TOMM20L, TOMM22, TOMM34, TOMM40, TOMM40L, TOMM5, TOMM6, TOMM7, TOMM70, TOP1MT, TOP3A, TRAP1, TRIAP1, TRIT1, TRMT1, TRMT10C, TRMT2B, TRMT5, TRMT61B, TRMU, TRNT1, TRUB2, TSFM, TSG101, TSPAN6, TSPAN9, TSPO, TST, TSTD1, TTC19, TUB, TUBA1A, TUBA1B, TUBA1C, TUBA3C, TUBA3D, TUBA3E, TUBA4A, TUBA8, TUBB, TUBB1, TUBB2A, TUBB2B, TUBB3, TUBB4A, TUBB4B, TUBB6, TUBB8, TUBB8B, TUBD1, TUBG1, TUFM, TWNK, TXN2, TXNRD1, TXNRD2, UBA52, UCP1, UCP2, UCP3, UGP2, UMOD, UNG, UQCC1, UQCC2, UQCC3, UQCC4, UQCR10, UQCR11, UQCRB, UQCRC1, UQCRC2, UQCRFS1, UQCRH, UQCRQ, USP30, VARS2, VCP, VDAC1, VDAC2, VDAC3, VEGFA, VIM, VPREB1, VPS13D, VPS25, VPS28, VPS36, VPS37A, VPS37B, VPS37C, VPS4A, VPS4B, VSIG10, VSIG10L, VSIG2, VSIG4, VSIG8, VTA1, VWA8, WARS2, XPNPEP1, XPNPEP3, YARS2, YBEY, YME1L1, YRDC
Column: JEX2-5-e70200-s002.xlsx-Category1-5-GENE_Human

Paper: PMC13730444 (part 2 of 2)
